Source: Rummagene, which extracts columns of genes from supplementary tables. Genes are given as human symbols even where the study used another organism, and not in the table's order.

Genes (5): BAG6, C6orf47, GPANK1, CLIC1, PRB3
Column: JIMD-48-0.nxml-TABLE_1-ID

Paper: PMC12518697
